Paper: PMC2736984 (part 2 of 2)
Source: Rummagene, which extracts columns of genes from supplementary tables. Genes are given as human symbols even where the study used another organism, and not in the table's order.

Column: 1755-8794-2-55-S3.xls-96_hr_up-Gene_symbol
Genes (1878): BOD1L1, STARD4, DENND4C, PDCD10, RASAL2, AQP5, EMB, YTHDF3, ZFAND4, PPP3CA, EMC2, H1-5, CDKN3, ZMYM2, PREPL, RMI1, KCTD9, ZNF679, LIG4, PDE4D, POU3F3, NDUFAF4, ICE1, CLGN, ACADM, UTY, CSTL1, ZNF10, UEVLD, VTN, ATG5, MARS2, ZNF226, HSF2, KRR1, TRMT10C, BIRC6, MICU2, UBE2W, SAXO6, RAB3A, IPO11, PLEKHH2, FST, TUG1, MKKS, CASP1, SUCLA2, SRSF11, EAF2, SESN3, ZDHHC20, SCFD1, ODF2L, FER, ZBTB41, HSPA13, CDC42BPA, PPIL4, FZD6, TFPI, MXRA8, HACE1, FNDC3A, CFAP44, LCOR, DYNC2LI1, FMNL2, SERP2, SEC24A, HCN1, DEK, ASCC3, FAS, SLC6A15, ANXA6, SP3, KIAA1143, NAPEPLD, RPS6KC1, KRIT1, CHMP2B, AGAP4, ZDHHC17, ERP44, IQGAP1, RCOR3, AKAP11, TTC14, GABRE, LUC7L3, BLOC1S6, VTA1, AADAT, PHF14, ELK4, HAT1, POLR3F, TRUB1, BLZF1, PANK3, USP25, PNISR, DIS3, MTERF3, THOC1, NAIP, TENT4B, TM4SF5, HDAC9, TRAPPC6B, CGN, CCDC14, TAS2R45, UBR3, MAGEA6, SLC39A8, MAP1A, BBS7, ATF1, SLC30A7, OR52N5, ZNF326, RBM27, BAGE, SELENOT, C18orf21, BMPR2, TMEM67, SPATA33, ABCD3, MTAP, USP32, RBMS1, NPAT, PGM3, SLC35A5, PTPN13, ZNF287, CTSG, SCRN3, GABBR1, ZNF83, EPRS1, ZNF12, KIAA0586, MRPL50, ZNF84, PPP1R3C, ELF2, U2SURP, CSH2, ABCA12, AGL, RP2, SNRPE, RSF1, SPCS3, FGA, LAMTOR3, NFYC, SEC63, MTHFD2L, MPP7, SMN2, GPR180, CADM1, IL12RB1, BICDL1, GOLM2, DCAF17, PRPF40A, PPOX, SLC36A4, BAZ2B, CSTF3, ZNF480, RASSF6, ZNF148, ZNF429, C1GALT1, PDE3B, IL1R1, DKKL1, BDP1, PDLIM2, MAFB, ZNF200, ADAMTS13, FAM76B, STEAP2, DICER1, NUBPL, INTS6L, ZNF334, TAF2, LCORL, B3GALNT1, RAD17, SNX4, CMPK1, LIN7C, MYO6, SERPINB3, FAM91A1, PSRC1, OXR1, SLC49A4, AGFG1, CCL15, ITPR2, TUT7, HSPE1, PBX3, RAB3GAP2, RELCH, RC3H1, CAPZA2, PMS1, GCC2, DR1, ADSS2, ZNF706, PSD2, LSM8, PLEKHA5, CENPM, SOCS5, RAPGEF6, SNX2, ZNF559, RNF141, ARID4B, ITGB8, NRTN, AQR, SAA4, WDR26, TMED7, PCMTD1, TANK, MBNL1, MAP3K1, TARBP1, CELF2, SVIL, HNRNPD, ZNF322, GCFC2, ATP9B, ETV1, SGO2, ZNF606, WASHC4, WDR36, SLC1A1, ZNF638, KIF3A, PTER, TBL1XR1, BPTF, GHITM, CPNE8, CP, ANK3, RNF8, SPIRE2, TSSK1B, TOGARAM1, RAB23, GNPTAB, PPP4R4, RAD51B, SOS1, ZNF449, ZSCAN26, CUL2, KTN1, XIAP, CCN2, CASP3, WDHD1, DCLK2, VPS54, TMX1, GFOD1, PPM1A, EPM2AIP1, MRPL42, FCN2, ZRANB2, TBC1D32, ZFP1, SOX6, STIM2, P2RY1, HBG1, ZNF451, UBR5, CCP110, STAG1, SMC3, MCTP2, KRAS, RALGPS2, EXOC5, PLOD2, GAGE1, ZNF823, HERC3, LYRM2, KCTD3, STAM2, NPL, C2CD5, PPT2, FLRT2, TLK2, ZFY, IFIH1, TMEM184C, USP1, ZCCHC4, IFI6, AASDHPPT, CASD1, SACM1L, ACAA2, TMEM126A, EPHA3, TMPRSS2, PURB, ZNF22, DHX36, ZHX1, AKT3, BAG2, PHLDB2, TMEM132D, SPAG9, RGPD5, ADAM10, SMAP1, DCUN1D1, NR1D2, DNAI4, RGPD4, TIAL1, EDRF1, SLC29A1, KLHL2, VPS4B, FAM162A, TRIM33, TOPBP1, CASP8AP2, MYSM1, LRRFIP2, GABARAP, TAOK1, TASOR, STEAP1, BCCIP, FBXO28, IBTK, TNFRSF8, HNMT, PLEKHA7, SLC30A4, ALCAM, FBXO30, THAP1, NIPA1, SLC38A1, EHD3, MTDH, PAGE1, ZNF43, FRS2, NBN, HIPK3, ECT2, FKTN, PCM1, WWC2, RORA, VEZT, USP8, RTKN2, CWF19L2, TMED5, GPLD1, ZNF540, METTL21A, OSGIN2, PIGN, ASPH, SOS2, GCA, PSIP1, PUM3, MYO1B, MLF1, DAAM1, BCAP29, MBNL2, MPHOSPH9, DEPDC1, XPO4, NSD3, TYRO3, ABCC2, SEMA3A, ZNG1A, MKLN1, AIMP1, TRAPPC8, NAMPT, REST, CLCN3, RPF2, APC, B3GNT5, STAU2, SENP6, AHR, PTGS2, RSBN1L, MDFIC, RAB33B, ORC4, SBNO1, OSTM1, SLCO1A2, ITGB6, IKZF2, UHRF2, PAQR3, RRP1, REL, TRNT1, UAP1L1, KMT2E, SRP72, PHF20L1, NSRP1, USP45, TLK1, FBXO3, TPRKB, ZNF799, TACC1, CSGALNACT2, JADE1, LUC7L2, MTM1, APLF, NFATC3, DENND2C, UBXN8, ANKIB1, GLMN, BRWD1, C1QTNF3, WWP1, CETN3, GOPC, TASOR2, FNDC3B, UBE2A, NSD2, LNPEP, PHTF2, PAX6, HELLS, AURKC, METTL18, HERC4, SEPSECS, DNTTIP2, TM9SF3, NCOR1, SLC2A12, REEP5, PCF11, USP24, ZNF484, RPAP2, RBM12B, RAD50, TAF5, PHC3, XRN1, SUZ12, BNIP3L, ARR3, RWDD3, NFIB, PCDH7, CAPN5, CDK6, POLK, ZNF439, ITPRID2, VCPIP1, WDR24, LGR4, DIRAS1, DMTF1, KCNK4, MAN1A2, MGST2, ADAM9, FUT8, NXT2, METTL15, ZC2HC1A, MPHOSPH10, NSA2, CCDC112, UGT2B11, PPM1D, JRKL, KLHL9, TEAD1, CEP15, FBXO38, LYL1, SH3BGRL, ZNF320, DNM1L, CFAP97, UBLCP1, NECTIN3, LTV1, DTWD1, RAET1L, KMT2C, RYR1, CD28, ZNF254, LYST, SORCS1, CCDC88A, TXNDC9, ANKRD13C, ATP6V1C1, TMEM123, GPR37L1, VPS37A, FAM3C, KMT5B, SNX13, CENPN, RPE, DNMBP, AKAP9, PHTF1, CPSF6, RICTOR, C21orf91, RNASE1, SGK3, MSH2, CDC40, CCSER2, BAK1, ALG6, ARMC8, ITGAV, NPHP1, MAP3K2, HSPH1, AMMECR1, HPRT1, LRAT, PUS7L, HSP90AA1, LCP1, RBM26, NRG2, SPDL1, TUBGCP5, FAM204A, CNOT6L, CEP120, SHPRH, ING3, GOLGA4, DCK, LMAN1, FRYL, BACH1, PRRG1, MIS18BP1, SYT15, AZI2, FASTKD1, DNAJC13, HLA-DQB2, PHF11, SP100, VAV3, SELENOI, ASH1L, NDUFB4, BMPR1A, HELQ, ABCC4, MTF2, PPP4R3A, SREK1, RO60, MOSPD2, LPCAT2, OBI1, PRPF38B, KCNC4, OSBPL9, CKS2, MAP4K3, CALD1, USP46, DDHD1, MOB1B, FZD9, CAPRIN2, EMILIN1, SETX, TFAM, RAVER2, HOMER1, SENP7, KCNK9, RTN4, CSPP1, CDK2AP1, UBE2D3, BRMS1L, GOLGA5, PASK, MBNL3, ABCA5, RFX3, EPB41L5, LRRFIP1, CEP57, ARHGEF26, BET1, BZW1, SLC25A27, FAM199X, TRAM1, AGO3, ZBTB37, GALNT1, SPTSSB, PIAS2, SKIC3, CEP192, MCM4, MYO9B, CCSAP, LAGE3, RHOT1, BRWD3, ROCK2, LNPK, TMEM161A, MAD2L1, UTRN, IFIT1, RAD21, RESF1, OTUD4, KLHL24, TRIM23, COMMD8, MGA, SORD, PAN3, ZDHHC21, TDRD3, SSBP1, BEX3, GTF2A1, LACTB, ZFYVE21, HAS2, MED4, PKN2, BRD10, PAIP1, CHORDC1, AEBP2, ERBIN, CR1L, TGFBR1, CSAG1, SLC22A12, GJB2, XPO1, INPP5F, ARL13B, CCDC186, NCKAP1, DPY19L3, CFHR1, ETAA1, NKTR, MIER3, PTAR1, DLD, GAL3ST1, TRIM73, EEF1E1, PIK3CA, DSC2, IGF2BP3, ALG13, ATP11C, BTAF1, SNX25, ATRX, VPS16, SMC4, OGFRL1, ATP13A3, MLLT3, LATS1, OR8G3, PLEKHB1, RASA2, CAMSAP2, PIGK, BARD1, MAGEB4, MAGEC3, EPS15, BCLAF3, SPATA7, CDC50A, PRKD3, KLHL28, SHOC2, RAI14, CWC27, C4A, ZNF714, IL1RAP, PAXBP1, CCDC90B, TBK1, SDAD1, PPAT, SMARCA5, PIK3R1, RAB3IL1, ACAD9, AZGP1, KATNAL1, ATR, SSX2IP, LTN1, MBOAT2, PLA2G6, NANOG, BICD1, ZUP1, CHIC1, MAPRE2, CAMK2D, FGFR4, FUBP1, RRM2B, UBA6, RFX7, WRN, DCPH1, BLTP1, C1QB, CAPZA1, STK3, IFT80, GORAB, NAA25, CHM, FBXO22, ALDH1L2, RIDA, ZZZ3, PCMTD2, KAT2B, TAB3, RNF217, ZNF534, ZNRF2, BDH2, EIF2S1, LANCL1, APOC2, PGAP1, CD164, HOOK3, GFM1, NCOA2, COPS2, FNBP1L, RFK, ARMC1, EDA2R, TMEM144, EDEM3, ZMYM1, KIF21A, ACTR2, USP9Y, TLX1, ARFIP1, ZBTB10, STYX, C5orf24, RBM25, SCAMP1, ACP4, LARP1B, THUMPD1, VBP1, THAP5, SLU7, PAK1IP1, MID1, MED13, EMC1, SEPHS1, ZNF675, TOR1AIP2, RCHY1, CGGBP1, GOLGB1, CTDSPL2, ARFGEF1, CHURC1, CHD9, PIGA, FERRY3, NOX4, VAMP7, POU5F1, ACSL3, CCDC34, GNAQ, JAK2, ATXN3, CENPA, DCUN1D4, RUNX2, CTR9, NOL8, USP15, SETD6, KATNBL1, ZSWIM6, SACK1B, DIPK2A, UHMK1, POLR1F, DDX18, COX11, MAP2, SEMA4F, ZMYM6, NLN, ATAD2, CDK17, NFE2L2, ERAP2, ZNF93, STXBP3, IDE, IMPA1, PAPOLA, ZMAT3, NR4A1, A2M, APOOL, URI1, GPR20, TRMT11, ISL2, METTL4, ACSM3, ZNF594, OFD1, ALG10, FBXO11, MCCC2, ARL5A, CRNKL1, PPIP5K2, ZNF595, SLC12A2, FEM1B, MAGEA3, ZNF570, GOLT1B, DST, ZCCHC8, DNAJB14, TTLL7, HS2ST1, RB1, BCOR, SLC4A7, PATJ, TRIM2, ZWILCH, MAPK6, CLK1, THAP6, ZNF141, MAP4K4, DOCK7, IFT81, DYNLT3, PSMC3IP, PLCB1, PYHIN1, RYBP, MAP2K4, ACTR3B, USF3, RFC3, TAS2R14, CHUK, PCGF5, TMX3, ZNF208, GIPC2, TMEM263, DNAJC12, BAZ1A, KCTD12, IMPACT, APPBP2, NUSAP1, USP34, EEA1, PPHLN1, VPS13B, EXOC1, NHS, GOLIM4, METAP2, AFTPH, CD109, RPS6KA6, OTUB2, SPTLC3, PARP14, WDR35, WDR89, SLC1A3, CLASP2, LYSMD3, MYO9A, WDFY1, TEFM, STAG2, MAPK11, TSPAN32, LYAR, NOPCHAP1, FAM114A2, S1PR5, ZNF138, PJA2, NAA16, MME, ZFYVE16, PDCD4, H2AC13, ZNF292, PPP1CB, SIKE1, TRMT1L, E2F3, AMD1, UFM1, RAP1A, HMGB1, KCNH3, SRFBP1, ZNF23, GPR87, CXADR, HLTF, OTUD6B, NEU3, TBC1D23, CYLD, CYP27B1, KYNU, FAM107B, HNRNPH3, ZNF711, RRM2, ATM, EIF5B, RPS6KB1, CRADD, SMAD5, ITGB1, MTR, ZNF629, RANBP6, TNPO1, KIAA0825, GPAM, UACA, ERCC8, RAB18, ZNF605, ZNF277, ANKRD10, TARDBP, ENAH, SDC3, LY6G6C, PRAME, HRH1, NAP1L1, UAP1, ACADSB, UBR1, RNF138, TGDS, FIGNL1, PHF6, BIRC2, RFC1, KLHL15, ELAPOR2, ZNF107, KLK3, HMMR, FGD3, MAP4K5, PEX3, GOLGA8G, ITGB1BP1, UFL1, DNAJC2, DRC9, ZNG1B, FAM13A, GALNT18, SLC25A32, CDC42, ZNF195, GSKIP, EIF3J, NUP155, RALGAPA1, GNG3, MGP, PDS5A, MTREX, PI4K2B, VAMP4, UBL3, CLDN15, TENT2, TCIRG1, ASAH1, ZNF37A, PRKAA2, PKNOX2, TAF1D, MEGF9, GH2, LSM5, SMCHD1, PPP4R2, FGD4, NIPBL, TSNAX, ALS2CL, ATOSA, CHD1, NABP1, GNAI3, ZNF224, CST7, FZD3, TMOD3, GSTM3, TTC32, CCNC, POGLUT2, GNG10, CNGA4, ALDH1A2, ZNF117, BIRC3, CARMIL3, GPBP1, SPICE1, LMO7, ARSJ, SLC25A24, ANKRD26, FBXL3, NEK7, RAD18, SERHL2, RAPGEF5, GJA1, DLG1, LARP7, TMLHE, ADGRG6, CUL5, PTBP2, CEP97, TMEM135, TBC1D15, FYTTD1, NOC3L, SACS, SLC25A36, ECHDC1, R3HCC1L, GOLM1, FAM131A, LCN8, SF3B1, USP6, CDCA8, EXPH5, PLK4, ZBTB26, ZBTB6, LRPPRC, APAF1, IFT70A, XAF1, GAD1, ODF2, CACYBP, ZFX, NUP107, EIF4E, WDR17, RBM15, NSUN4, GSTA1, PABIR3, TCAIM, SCUBE2, RHOV, HECTD1, ZNF483, PBRM1, NUFIP2, ZNF189, SCML1, STAMBPL1, PLS1, EYA2, RAB3B, CEP126, ZNF443, COMMD10, UBXN4, RLIG1, ZBTB33, ZNF518A, STS, HNRNPA2B1, ADAM29, LPGAT1, MINDY2, GXYLT1, KIFC1, ICE2, GRK3, CPEB4, ZBTB44, TCF20, RAB8B, TPGS1, CDC73, ZNF717, MAP1B, GABPA, ABCA9, MOB3B, FAM13B, RND3, ATP11B, ZNF430, TIA1, ZNF525, KIF6, TWSG1, ITSN1, ARRDC3, SLC35A3, STT3B, EIF1AX, FGFR1OP2, PUM2, MMP9, MTX3, ZNF600, MPDZ, CRBN, CEP170, ARMCX3, CLOCK, SP8, DNAJB4, MPP1, GTSE1, RB1CC1, PPP4R3B, SLC15A3, SPOCK1, SNRNP27, CSNK1G3, NSUN3, ZFP69B, ZNF354A, SPTSSA, ADGRL2, ADAT2, TLR4, CYP1B1, CSE1L, NR3C1, TAF9B, RABEP1, ZNF470, ADARB1, HDGFL3, STRN, ARL5B, EXOC6, MATK, CEP72, RHOH, ORC1, BROX, VRK2, DNAJB2, CISD1, USP6NL, HOOK1, TBC1D31, TMEM106B, TCEAL2, FKBP14, RBM7, SOCS4, MTMR6, UBE2V2, PIF1, FAM135A, CEP70, MIB1, ERGIC2, ASF1A, SCOC, MIX23, PRPF39, SLK, CENPU, USP12, DDX3Y, PDS5B, DKK3, DDX21, ALPL, RSBN1, TCEAL9, RDX, ARAP2, RAB21, KIF17, CNOT2, TTC33, ZNF721, HYCC1, YOD1, CRHR1, PIK3C2A, SMG1, SIX4, ZNF282, SAA1, JMJD1C, TBP, MIA3, DNAJC24, TMPRSS6, RMDN1, ZC3H11B, ANKRD62, SLC35B3, KIF23, YES1, LMLN, USP9X, DGKZ, DPP8, ZBTB1, LRRC8C, IL6ST, DMXL2, ELF5, PRKAA1, NAE1, NAA15, NLGN4X, CLIP1, LRRC61, SANBR, ELOC, SLC30A6, ALKBH1, HAUS6, ZNF146, C9orf72, ZNF486, SLC38A2, HECTD2, KLC1, RABL3, SRSF10, ZNF207, ZNF384, CENPC, TBC1D4, PCNX4, MYCBP2, DEPTOR, FCHO2, CYP3A5, TK1, ATF2, FIGN, NIN, MSL3, MTPAP, GTF2F2, PIAS1, ZNF708, SNX10, MIXL1, AHI1, UBA3, SEMA6D, NFAT5, RBM39, LRRC43, IFRD1, GOLGA8B, MYEF2, GGTLC1, CYP2D6, PRKACB, UCHL5, CNOT6, PGGHG, QPCT, NETO1, GPD2, MAP3K20, CEP350, LRRC49, IL15RA, SLC26A2, PLEKHG1, PGM2L1, KIAA1755, IFT88, FRMD4B, ARHGAP5, IPO7, ZCCHC10, NUP35, MAP9, UTP6, RASA1, ABHD13, ZSCAN23, SCYL2, TMEM161B, NEDD1, TGFA, SEC62, AASDH, YBX2, ANP32E, IREB2, ISCA1, HIF1A, CIP2A, FGF2, TOP2B, GULP1, ELMOD2, NCK1, ARRB1, GRIP1, PPP2R3C, TRIP11, DMXL1, PIMREG, TSLIG3B, CCNT2, KRTAP10-5, GUF1, SON, ITGB3BP, ITGA2, KIF2A, SHPK, GASK1B, SYNCRIP, STRN3, ZNF608, OPA1, GPR15LG, EPC2, ARL14EP, ADAMTS1, DYNC1I2, PTPN2, ADD3, MAN2A1, ABO, DSN1, THUMPD2, ZNF91, PTBP3, KLF12, HPF1, UBA5, SELENOP, PARPBP, TYW3, DDX11, SPC24, UGDH, BCAS2, NOP58, BRCA1, ZFAND1, RABGAP1L, ZNF253, ABHD2, USP16, PALM2AKAP2, DRAXIN, ZNF382, PPIG, HSP90B1, RBBP6, ARID4A, EPB41L3, RIMKLB, LRIF1, MORC3, IKZF5, TTC3, C10orf90, C4BPB, PHAX, SPAST, SNAPC3, CEP85L, SCP2, CNOT7, QKI, SKIL, ZNF28, SLC30A9, SLC45A3, QSER1, ATP2B1, TJP1, KRABD4, CASS4, DENND4A, TAF9, TPD52, GPATCH11, ZNF182, CD47, DBT, ZNF124, BMP2K, DNAJC10, KAT6B, ZBTB21, PITPNM3, CEP152, SERPINI1, EXTL2, DPYSL5, AP5M1, IFI44, HCFC2, CDC14A, EPN2, SESTD1, SHLD2, RGS6, CRIP2, DHX29, ZNF41, MRPL4, PSD3, ZNF668, PPP1R12A, ZNF506, PCDHB2, ZNF585B, KCTD6, PYGO1, SMARCAD1, YEATS4, SRRM1, TMEM65, WAPL, NRCAM, TAS1R1, GMFB, DPY19L4, PRP4K, PDSS1, N4BP2, KPNA2, LRRC40, ZNF181, SC5D, CDC27, COL4A1, ZNF614, ZMYM4, GNB4, SLC7A11, SLC38A6, RAD54B, ZNF644, PTPRG, TCF12, RUFY3, DAB2, PPP2R3A, SLMAP, PELI2, LPAR6, DCHS1, ZNF267, SERPIND1, RASSF5, POLA1, ITIH2, CTTNBP2NL, ASAH2, VPS26A, RECQL, FAR1, PIGF, HEATR5A, CSTF2, LDHC, CHD2, MTMR9, VPS13A, ZC3HAV1L, CREB1, CLEC7A, BORCS7, GNAI1, COL1A2, KIF11, CPD, MOB4, CEP162, DCTN6, RBM41, ARFGEF3, PHF3, SCAF11, ZEB1, FPGT, INPP4B, AP1M2, NDUFA5, ZC3H15, MTMR11, PNPLA8, MFN1, USPL1, N4BP2L2, CCDC82, ZBTB20, MNS1, SLF2, MFSD1, TAX1BP1, PCDHGB2, PIKFYVE, CCPG1, PSME4, ARHGAP12, MTRR, MSI2, VSNL1, MUC2, CCAR1, SYTL2, ECPAS, WNT5A, ZNF283, GALNT4, LCE2C, LONP2, SEMA3C, ZNF527, LARP4, PRPF18, OSBPL8, SIM2, PLD1, RAP2A, AGGF1, TMC7, ZNF302, PLAA, LEPR, PIP4P2, CCDC66, GFPT1, GNA13, CPEB2, GLCE, SUMO1, PGGT1B, ARSG, SUB1, ANGEL2, CUL4B, MSANTD4, SIRT1, PNN, MYO5A, UBE2J1, IPMK, MANEA, ZNF268, RAB27B, CPEB3, ZNF225, TRPM7, EIF3A, PDLIM5, TREX2, PHF19, CRYBG3, COG6, TPR, CD2AP, REV3L, JPH2, RASSF3, PPP1R13B, F2RL1, FGF1, NDFIP2, ATP7A, TMC6, ITSN2, VLDLR, SLC5A3, TOP2A, ATF7IP, ZNF420, USP53, TAF1B, VCPKMT, RPS6KA5, IRAK1BP1, SLC6A14, MCUB, ZNF26, ZC3H13, ZNF445, RNF13, NRAS, L3MBTL3, FAM156A, LPP, CEP57L1, BEST4, ZNF441, APPL1, VPS13C, CEL, DCP2, TMF1, RBBP8, MON2, TAS2R43, GALNT7, FXR1, ROCK1, RAB27A, POU2F1, CCDC91, SYNE2, ACER3, SLTM, TLR3, HSPA4L, AP1AR, CCNL1, PDCD6IP, NEK1, MIA, HBS1L, RETN, MALT1, EVI5, ASF1B, TMEM126B, ARMCX4, PPM1L, AIDA, PPWD1, FANCL, PALS1, HPS3, INSIG2, PLEKHG6, NR4A3, CAND1, ZNF354B, CNTLN, RIF1, ACBD5, ZNF273, IFI30, LRP12, TWF1, SDCBP, BLCAP, NEDD4, LSAMP, BORCS5, MATR3, LRRC58, CARNMT1, TRPM1, SUGT1, BICRAL, ATP6V1B1, FAM111A, TMTC3, YTHDC2, LGALS8, MACF1, NHLRC2, DSEL, TET2, SUCO, CFH, RAD51C, ZNF345, BBX, TTC6, NAA50, TERF1, ZC3H8, PSEN2, LRP6, IKBKG, WBP4, PARVB, ABHD18, NRDE2, MB, HIBCH, HAGHL, PKMYT1, KIDINS220, SCGB3A1, COBLL1, LOC389831, TC2N, FKBP5, NEIL2, UGGT2, ORC3, RBPJ, NPY1R, CRYZ, PHACTR2, TVP23B, SPDEF, ZNF678, ORMDL1, SF1, ZNF624, ZBTB11, RAP1B, CAP2, MRPL32, PON2, ROR1, SPIDR, ARID2, FOLH1, ABCE1, KIF5B, CGREF1, USH1C, KITLG, ANKRD50, PHIP, HAUS3, CBX3, ULBP3, SSPN, MICAL2, TRIM29, MYT1, ZNF33A, MYNN, TRIM15, RLIM, DGKH, SASS6, TOPORS, USO1, ACSL4, ZFP37, NMD3, HOXC6, AK3, SIPA1, RARRES1, C19orf18, MRPL1, MYO1F, BCLAF1, TAS2R3, FAM8A1, ACAP2, NF1, FAM111B, TRPS1, AK9, RAB11FIP2, NBEAL1, TIMELESS, NFYB, PEX14, SHTN1, SERINC1, SSB, SACK1C, AASS, YAF2

Column: 1755-8794-2-55-S3.xls-96_hr_down-Gene_symbol
Genes (489): MRPL43, KRT23, COL27A1, LRRC75A, SPAG11B, DLX3, FAABTP, PQBP1, ATRNL1, CRACD, RTN1, KHDC4, RALGPS1, POLR2A, VWA5A, ARL4D, ITM2A, AMDHD2, CCDC13, NUGGC, WDR90, NIBAN1, VIPR2, PGR, LYPD6, TRIM56, SDHA, APH1A, ABCB9, ELP5, EPHB2, ULK2, MMP19, FGFR3, UBE2E3, HIF1AN, ZNF660, NAB2, PLEK, COL16A1, B4GALT5, TM4SF19, ENPP7, HTT, RDH8, FBXW4, RTKN, CD3D, FBXW9, TBC1D24, B3GNT7, SP5, NMT2, RDH10, SPATA20, SOX15, KIAA1614, FBXO6, APOC1, USP18, GAREM1, COL12A1, LOXL2, SEMA5A, SDCBP2, MST1R, CACNA1A, TBL2, DPP3, CHTF8, BMP1, CYP4F11, CD14, WDR4, CFD, KRTAP10-9, HERC6, GMPR2, FOXC1, CLIP3, MUC1, SRPX, SLC29A4, MMP7, DRG1, GRIA3, KIFC3, RRAS2, MIEF2, BOP1, CD40, CDCP1, SBF1, LILRA4, HPCAL1, TH, NCAM1, EPB42, ZFYVE28, SDK2, TLN1, ANGPTL4, VASH1, FAM53B, CAPN10, KIF26B, RPUSD2, NLE1, ZNF154, ARAP1, SEMA3F, TNNI1, PEAK3, AKR1C1, CERK, TBC1D22A, DOLPP1, RGP1, ARHGAP35, WIZ, TMEM129, BEX2, SYVN1, COPZ2, TBC1D25, ARHGAP23, SACK1A, MELTF, BRD8, RHEB, MUC12, SLC39A4, MON1B, ZNF598, PRKCSH, RNF122, PTPRN, NAPRT, FOSL2, LIMK2, SEC14L2, ENG, FNDC1, IFT172, LSR, GJC1, SOX7, CDC14B, EGFL7, DHRS1, SLC35A2, TRIM21, NDP, PPM1F, TRAF4, UBE2L6, TMEM8B, GDF6, PRDM1, THEMIS2, PCSK6, POC1A, ID2, NPR2, SPANXB1, CDC25C, TCF7, SYK, RBP5, FOXO4, DPYSL3, ZDHHC24, GLS2, H1-3, PEX11A, PRDM8, TSSK2, ZNF319, PLET1, PLEKHO1, PRB3, ZAP70, ST3GAL2, MRAS, ADAM19, GPKOW, CRYAB, IL9R, OTOF, DNAAF9, MED24, KRT13, MYL9, RASSF7, PTGS1, KIF1C, TSC22D3, RASD1, SYNPO, TNFSF10, GYPC, LHPP, KRT8, DTX1, LAT2, TLCD4, PAQR7, GAK, DGKD, HCRT, ABL2, SNAP47, APBB1IP, PBX2, SLC2A4, RBSN, GATA4, SH2B1, GLT8D1, MFN2, EEF2, SBK1, TGFBRAP1, HCN3, ASPHD1, SLC26A8, SLC35G5, ZNF444, PCK2, RHOBTB2, AHDC1, NOCT, ZSCAN5A, ENTREP3, GDF1, MYBPC3, FN3KRP, ANKRD11, TRIM11, GPRC5C, RCC2, EGFL8, CSF2RB, PSG11, RHOD, PHF8, HIC1, CYGB, LDB3, KIF3B, RAB42, EPHB6, DGLUCY, HES3, CMSS1, INKA2, PRSS8, CRIP1, ENO3, ARF6, FRAS1, NR0B1, GRPEL1, FBXL8, DAPK3, LMO2, ABCB5, HMGCR, PAG1, HOXC4, CHRNG, UBIAD1, KCNG1, RASL11B, ZMYM3, SLC66A1, SPP1, JPH3, PLEKHM1, TUFT1, RAD52, ANKRD20A1, HDAC6, IGF2BP1, GSN, HAS3, POFUT4, ACOT11, CORO2B, FTCD, GRIN3B, H3C8, STX1B, STK10, SNTG2, H3C7, FXYD2, PTK6, GATB, TSPAN8, ATP6V0A4, GDNF, FERMT2, NFASC, PIP5K1C, TRA, P4HA2, PHB1, ADAP1, ASB13, ZNF142, TOR3A, CDC42EP5, SYNM, POU3F1, TMEM158, CYTH3, DNAAF19, TUBA4A, CROCC, KDM6B, SMPD4, H2AC7, F5, INCENP, PALM, ODAD4, PPM1H, CDH4, LY6G6D, DIO2, PAQR6, CBLC, NEU4, CARM1, SLC16A4, PGAP4, SSH3, CAMSAP3, CTSD, TLE2, PSMD4, SERTAD3, GPS1, SLC25A3, SLC16A13, CNN2, AFG2A, GEM, KIAA0930, ILRUN, ARHGEF6, CXXC1, SEMA3B, UBA1, PMP22, EPS8L1, RNF135, TOP3B, PDE2A, CPA1, GRIK2, DOK5, ANXA8, ARHGAP19, SSX1, ZNF70, FAM3A, GATA3, NRIP2, EVA1C, GYG2, MALL, NOVA1, LRRC3B, AMIGO3, CAND2, SPOCD1, CPLANE2, PVALB, AGXT, VSIR, TGM2, CSK, PROC, CPXM1, ADAMTSL5, NME4, ARHGEF25, YLPM1, PSKH1, ARTN, IGSF10, CLEC4G, CIT, RHPN1, NUTM2F, DNALI1, COL14A1, NCKAP1L, FRAT1, P2RX4, LAMP1, OSR1, CCDC28B, PCIF1, GOLGA2, RNF213, STK32B, KLC4, SFRP2, ZWINT, HES7, TSPAN7, SEMA6C, LHFPL6, PHACTR3, SPRR1B, GPRC5B, UNC93B1, PPARD, VGF, PCSK1, PHC2, SYNGR1, SF3B4, FOXC2, TGFB3, EXD2, TRPM4, OR51B5, ALDH1B1, RPS4Y1, EXOC3, CFLAR, ABCD1, FOSL1, SOX3, DHH, VWCE, OR2T8, EHMT2, CHRNA5, LRP1, PARD3B, POU3F2, CRYBB3, CAMK2G, PCGF2, MAST1, CNGB1, CBX8, AIRE, FOXD3, TTF2, SOX5, SCN1B, TRMT2A, GIMAP2, ENPP1, NRP2, SCNN1B, FGG, RNF144B, UNC45A, SEZ6L, PTPRR, CEMIP, SCGB1C1, ACAD10, NKX2-2, ZC3HC1, CNP, CTLA4, ACSL5, TSPAN9, LRRC34, C1QL4, RPS6KB2, OTX1, SMIM29, SIRT6, PCOLCE2, PCOLCE, SIK2, USP7, RAPGEF1, UBTD1, GMIP
